Source: Rummagene, which extracts columns of genes from supplementary tables. Genes are given as human symbols even where the study used another organism, and not in the table's order.

Genes (10): MYO1G, MYO5C, MYO5A, MYO6, MYH7, MYH13, MYO1A, MYO1C, MYO1B, MYH11
Column: emss-62271.nxml--Description
Caption: Myosin II and Myosin V families were expressed at detectable levels during early development (**Table 1**)  Analysis of RNA expression of Myosin family members.Table shows the relative expression of all detected Myosin heavy chain family members as well as MyosinII light chains at various times of development in a RNA seq experiment performed as detailed in methods. 0 hrs represents freshly laid unincubated eggs, 5 hrs represents stage EGXIII, 10 hrs is stage HH2, 15 hrs stage HH3+, 20 hrs stage HH4. RKPM is denotes relative expression level (reads per kilobase per million reads)MYH9 (Myosin IIa)MYL9 (Myosin Light Chain 2)MYL3 (Myosin Light Chain 1)MYO1BMYO1AMYH10 (Myosin IIb)MyL12A (Myosin Light chain, smooth muscle isoform)MYO1CMYO5AMYO5CMYO6MYO1GMYH7MYH13MYH11Myosin light chain, embryonic (L23)

Paper: PMC4886837
